Paper: PMC8222845
Source: Rummagene, which extracts columns of genes from supplementary tables. Genes are given as human symbols even where the study used another organism, and not in the table's order.

Column: MGG3-9-e1691-s004.xlsx-Sup_Table_5-Gene
Caption: These 16 variants were detected in ten pineal cyst tissue samples (Figure 3, Table **S5**)  Table S5  Click here for additional data file
Genes (15): GK2, CNTNAP3, CDK5RAP2, ZC3H4, LYST, KRTAP10-11, POU2F2, KDM6B, YTHDF3, IFT88, RNF217, CHIT1, LAIR2, RLN3, PCMTD1
